Paper: PMC10149290
Gene lists read by software from the paper's tables and supplementary files (Rummagene). Names were converted to human gene symbols, whatever the organism studied; row order is not kept.

Column: mmc4.xls-Table_S3-Table_S3_All_CRC_networks_identified_by_Coltron
Caption: All of the CRC networks identified by Coltron and CRC mapper are provided in **Tables S3**  Table S3. All CRC networks identified by Coltron
Genes (400): IRF6, ZBTB16, FOXQ1, MEF2C, ZIC4, MSX2, ETS2, TCF7L1, RARB, CDC5L, SP8, HES7, HOXA2, NKX2-1, POU3F1, TAL1, ELK3, NFIB, ESR1, ATF7, HOXD11, TFE3, SOX11, FOXN1, POU1F1, IRF2, JUN, IRF1, SPI1, TBX15, HOXC11, MNT, SOX2, HOXA11, GATA2, SOX8, GATA1, BARX2, AHR, SOX6, HOXC12, FOXG1, PPARG, SOX17, GCM1, KLF3, HOXC13, BHLHE23, ONECUT1, ATF4, IRF5, STAT3, TCF3, NKX2-5, RUNX1, RXRB, NR0B1, FOXJ3, ELK4, NR3C1, NFYA, HOXC9, NR1H4, OTX1, HOXA7, CREB1, EOMES, HOXA1, OSR1, HOXB7, RFX2, HMBOX1, ZNF217, NKX2-4, PATZ1, MEOX2, LEF1, PITX1, MAF, STAT4, PRDM1, SMAD3, BACH1, SP4, NKX2-6, PKNOX2, ELF4, EMX2, BHLHE22, DLX2, HES5, MZF1, PAX2, GLIS3, NFE2, SOX12, HIVEP2, MAZ, MAX, CEBPG, BCL6, SPIB, NFATC1, HOXC8, PRRX2, HOXA6, ETV4, RELA, HOXC4, DBP, UNCX, EGR1, TBX5, STAT5B, HBP1, HLX, HLF, CEBPD, GFI1B, GLI3, SREBF1, GLIS1, VDR, MYF6, TFEB, SREBF2, SOX4, NFKB1, PDX1, HOXD8, E2F4, HES1, EGR3, HOXB3, DLX4, HNF4G, TFAP2A, NANOG, FOXP1, TBX20, GBX2, FOXC1, GZF1, PITX2, THRA, HOXA9, NFATC4, HOXB4, SOX13, IRX4, TFAP4, NHLH2, POU2F2, TCF21, TEAD1, TEAD4, HOXA5, ESRRG, FOXD2, FOSL2, ESR2, CEBPA, AR, ZIC3, FOXF2, TFAP2B, KLF4, FOXP2, ELF1, FOXK1, CREB3L2, NR4A2, RREB1, NR6A1, SNAI1, IRX5, HSF1, HIC1, TBX4, NFE2L2, POU5F1, SHOX2, RARA, ALX4, FOXB1, FOXC2, PAX6, FOSL1, RUNX3, POU6F1, NR2C2, BBX, KLF13, NR2F1, TBX18, FEV, OSR2, NR2F6, RXRA, FOXD3, ELF5, FLI1, SOX18, ISL1, SOX7, GMEB2, TGIF1, ATF1, MGA, HNF1B, CRX, IRF4, MEIS2, LHX1, EN1, MAFF, HOXB5, GATA6, MEF2D, DLX1, HOXC5, NFIL3, TCF7L2, SOX15, FOXH1, WT1, NR5A2, PITX3, KLF11, CREB3L1, IKZF1, ERG, NR4A1, NEUROD1, KLF1, ASCL2, HOXA10, TP63, HIF1A, NR2F2, RARG, BHLHE41, ZBTB7C, ZBTB7A, IKZF2, HOXD10, YY1, HOXC10, MYCN, SALL2, PKNOX1, GFI1, STAT6, SMAD1, CREB5, PHOX2B, LMX1B, PRRX1, HOXA13, POU2F1, RORA, MEF2A, HOXB6, ZFX, NKX2-2, HOXB13, GATA3, ERF, KLF5, STAT1, E2F3, SP1, E2F2, NKX3-1, PAX5, POU3F3, GATA4, BCL6B, ZIC2, THRB, E2F8, KLF7, INSM1, ARID5B, E2F6, BMAL1, FOXA1, SMAD5, JUNB, SOX21, IRX3, NR1I2, MAFA, ARX, RFX5, PPARA, FOXJ1, BHLHE40, OTX2, ARID3A, FOXO1, EBF1, CREB3, NFE2L1, SIX4, ELF3, FOXA2, FOS, HOXB9, SP2, DLX5, RFX3, KLF15, MYB, TP53, MEOX1, TBX21, KLF16, TBX2, ALX1, HEY2, NFYC, GLIS2, GLI2, HNF1A, NFKB2, XBP1, SOX1, FOXO3, SP3, GATA5, SPDEF, TFAP2C, HOXA4, ETV1, HOXC6, MSC, TCF4, MYOD1, NFYB, CDX1, HNF4A, TCF12, MITF, RFX1, PBX1, ZBTB12, SOX10, ATF3, ZBTB7B, SATB1, MYC, IRF8, LHX5, ZEB1, ZIC1, ATF5, JDP2, ETV6, NKX2-3, ETV5, RUNX2, MTF1, FOXF1, CDX2, KLF12, MAFK, IRX2, SOX9, SNAI2, ZNF143, TCF7, FOXL1, HOXB2, ETS1, MAFB, ELF2, SOX5, MEIS1, MAFG, CEBPB, FOXI1, POU3F2, CREM, HOXD9, GLI1, RFX4, MECOM, HOXA3, FOXJ2, NFATC2, STAT5A, NFIA, EHF, NFIX, TEF, JUND, REL, TEAD3, ZFP42

Column: mmc4.xls-Table_S3-Unnamed_1
Caption: All of the CRC networks identified by Coltron and CRC mapper are provided in **Tables S3**  Table S3. All CRC networks identified by Coltron
Genes (394): CREM, NR2F2, RREB1, ZFX, SNAI1, NFKB1, HOXD10, STAT1, TFEB, NFE2, CDX1, BARX2, POU5F1, HOXA3, HOXD8, NR4A1, HOXA6, NKX3-1, NR5A2, SOX5, USF1, TEAD4, ETV5, PRRX2, HOXA2, SOX17, KLF5, JUND, ZIC3, ZIC1, HBP1, NR2F6, FOXC2, ELF2, NR1H4, FOXN1, MEIS2, TFAP2C, MAFF, TCF7, TCF7L2, NKX2-4, CREB5, GATA1, NFIL3, TBX5, ZIC4, MITF, TP63, FOXA2, CREB1, CDC5L, POU3F2, TBX4, HOXA10, SP3, SMAD5, PKNOX1, KLF16, HOXB3, SP1, ONECUT1, TEAD1, SP8, NFIA, POU6F1, RFX2, IKZF1, NEUROD1, ELK4, CEBPA, ZBTB7C, ELF1, GATA4, HLX, FOXJ3, NR6A1, ZFP42, IRX4, KLF7, FOSL2, FOXJ2, FOXG1, HOXC12, ERG, NFIB, NKX2-6, OSR1, HOXB9, IKZF2, PAX2, SMAD3, HES5, GATA6, HOXC11, FOXO3, NFKB2, BHLHE22, MAZ, PDX1, HNF1A, STAT4, ELK3, INSM1, TEAD3, FOXL1, RFX4, JUNB, GATA5, SOX1, SOX8, E2F6, SPIB, SREBF2, SOX10, HOXB4, TAL1, E2F8, MEOX2, MEF2A, EOMES, RARG, NR1I2, ETS2, HOXD11, KLF15, PATZ1, HIVEP2, THRB, NFATC4, MAFG, IRF6, HOXC10, MAFB, PITX2, FOXD3, EHF, RUNX1, E2F3, PKNOX2, PPARG, TEF, PBX1, IRF4, SOX21, NKX2-5, SOX2, HNF4A, HNF4G, MSC, ESRRG, NFYC, SATB1, BMAL1, HIF1A, BCL6B, GLIS3, FOXJ1, MEOX1, HLF, GLIS1, TBX20, SOX12, IRF8, ESR2, IRF1, HOXC8, FOXF2, CREB3L2, RFX5, TCF4, SOX11, DLX5, HEY2, ELF4, RFX3, VDR, ZEB1, GATA2, HOXB13, MYB, GLIS2, ETS1, KLF13, KLF3, FOXB1, NFATC1, DBP, SHOX2, POU3F3, HOXA7, IRF5, TFAP2B, ELF3, TFE3, MEF2C, HOXB2, MGA, HOXA9, CRX, LHX5, TFAP2A, DLX4, PRRX1, GCM1, SOX4, PPARA, NFATC2, HNF1B, HES7, RARB, XBP1, EBF1, NKX2-3, EGR1, ZBTB7B, ZNF628, MEF2D, HOXA11, HMBOX1, RXRA, DLX2, NR2F1, BHLHE40, TGIF1, SREBF1, REL, GFI1B, EN1, IRX3, STAT5B, UNCX, ZNF217, NANOG, FOXI1, PAX5, THRA, MEIS1, FOXO1, SP4, HOXA13, MAFA, IRF2, MZF1, SMAD1, KLF11, NFE2L1, KLF12, STAT6, HOXC5, MSX2, NFYB, SOX13, KLF4, NFE2L2, FOXA1, ERF, GMEB2, NR3C1, HOXC4, OTX2, FOXD2, STAT5A, TBX2, MAF, GLI3, ZNF524, TFAP4, PRDM1, ZBTB7A, DLX1, HES1, SALL2, YY1, RFX1, HOXC13, NHLH2, IRX5, ATF3, TP53, ZNF263, E2F2, TCF21, ZNF143, WT1, FOSL1, PITX3, FOXH1, POU3F1, GBX2, NKX2-1, ZNF691, NR2C2, TCF7L1, MTF1, NFIX, CDX2, KLF1, MYF6, FOXP2, CEBPD, RARA, HOXC6, MYC, ZIC2, NR0B1, MAX, MYOD1, SOX18, GATA3, ISL1, ESR1, ZNF219, ZNF282, SNAI2, SPI1, CEBPG, JDP2, SOX6, TCF3, HIC1, ETV6, ETV4, HOXA5, TBX21, JUN, HOXA4, RORA, FOS, TWIST1, BACH1, NFYA, MNT, FOXF1, TBX15, FOXC1, BCL6, SIX4, HOXB5, FOXK1, POU2F2, RELA, OSR2, RXRB, HOXC9, ZBTB12, HOXB6, SOX9, PHOX2B, POU1F1, MAFK, BHLHE41, EGR3, SP2, PAX6, ZNF423, GLI2, NR4A2, GFI1, CREB3, MYCN, OTX1, POU2F1, SOX15, FOXQ1, TBX18, HSF1, LHX1, HOXB7, TCF12, LEF1, LMX1B, FLI1, NKX2-2, HOXA1, SOX7, ETV1, GLI1, MECOM, RUNX3, ZBTB16, GZF1, CREB3L1, IRX2, E2F4, STAT3, RUNX2, FOXP1, ZKSCAN3, CEBPB, SPDEF, HOXD9, PITX1, FEV

Column: mmc5.xls-Table_S4-Table_S4_All_CRC_networks_identified_by_CRC_mapper
Caption: CRC networks identified by Coltron and CRC mapper are provided in Tables S3 and **S4**  Table S4. All CRC networks identified by CRC mapper
Genes (397): GLI2, ALX4, PAX6, HOXC4, FOXJ3, TAL1, THRA, TEAD4, FOXI1, ESRRB, KLF5, SOX17, MAFF, MEIS2, RREB1, PATZ1, ZIC1, GMEB2, SIX3, HIVEP2, PROX1, SP4, HOXB13, RORA, KLF13, HOXA3, PROP1, CEBPB, EOMES, NFE2L2, MYF6, BARX1, MNX1, RFX1, GATA4, ELF2, TCF4, IKZF1, ISL1, OTX2, NR4A2, TBX1, ZFX, ATF5, HES1, HMX1, TFAP4, GLIS3, TEF, KLF7, IRX2, KLF15, ISL2, ZIC2, NKX6-1, FOXO1, SP1, RFX3, FOXD3, SOX5, TCF7L1, ESR2, SHOX2, FOXC2, MAZ, TFAP2C, DLX2, NFAT5, BACH2, HOXB2, ZIC3, MSC, MAFA, XBP1, ESRRG, STAT4, GFI1, BARHL1, JUN, SOX10, IKZF2, SP3, KLF1, EN1, TBX20, ATF4, AR, FLI1, NEUROD1, LHX1, HES5, LEF1, ETV4, FOXO3, TFAP2B, MYCN, MSX2, TP63, THRB, RELA, HLX, ATF3, STAT5B, HIC1, SP2, YY1, ASCL2, ELF3, SREBF1, OLIG2, SOX11, FOXJ1, TEAD3, MAX, GBX2, PAX5, CDC5L, JUNB, MYOG, LHX3, HOXA2, SATB1, ATF1, HNF4A, ETV1, SOX13, SPDEF, ZBTB16, FOXQ1, STAT6, ELF5, VSX1, NFE2L1, DBP, HBP1, HOXA13, KLF3, GCM1, PRDM1, HOXC11, GATA6, DLX1, TEAD1, NR1H4, POU5F1, POU1F1, EGR1, GSC, NR3C1, TFAP2A, HOXD8, OSR1, NKX2-2, EBF1, RXRA, KLF6, KLF16, ELF4, FOXF2, RARA, NR5A2, PRRX1, NR5A1, OTX1, CDX2, E2F3, ARID3A, RAX, PPARG, NFATC1, SRF, SOX15, FOXB1, NFIB, PAX9, HNF4G, CUX2, ELK4, NFE2, MITF, REST, PHOX2A, BMAL1, TFCP2L1, FOXC1, FOXK1, TCF21, BACH1, HOXA5, EMX2, IRX3, SOX2, FOXA2, MEF2D, PITX1, GATA1, E2F2, HOXC10, HOXA9, NR6A1, TBX21, RARG, ERF, VAX2, SMAD1, IRF2, SMAD3, POU3F2, HOXD9, PRRX2, HOXC9, KLF4, POU2F1, RUNX1, GRHL1, NFKB2, SOX4, HOXB3, FOXA1, ZBTB7C, TBX2, ZBTB7A, SIX6, NFATC4, SOX1, CDX1, JDP2, ETS1, NR1I2, NKX2-3, EMX1, GFI1B, MZF1, NFATC2, BCL6, MAF, EGR2, STAT1, SMAD4, ESR1, GLI3, NFIL3, TWIST1, KLF12, SOX12, BARHL2, EN2, SPI1, MEOX2, IRX4, TGIF1, IRF4, ZNF217, TBX5, INSM1, HNF1A, FOXG1, NR2F2, SOX9, EGR3, TBX19, NFYA, STAT5A, VDR, TFEB, ELK3, CREB1, AHR, NR2E3, HSF2, POU3F1, FOSL1, PBX1, FOXL1, BHLHE40, MAFB, IRF1, MEF2A, WT1, E2F7, SOX8, REL, POU3F3, TCF7L2, RUNX3, ELF1, SALL2, IRF5, MAFG, ETS2, NANOG, E2F6, GLIS1, MECOM, SOX7, BHLHE41, MTF1, OSR2, STAT3, MSX1, PDX1, ETV5, NR2F6, HLF, HMBOX1, NKX2-5, HOXC6, NR2F1, NKX6-2, SREBF2, BARX2, IRX5, TBX18, NFIX, FOS, LMX1B, FOXJ2, HOXC8, PITX2, NR2E1, NFIA, FOXP2, ERG, MAFK, BBX, CREM, HIF1A, SPIB, NFKB1, CEBPD, ETV6, IRF8, RFX2, NHLH1, PKNOX2, MGA, ONECUT1, BATF3, MYC, DLX4, LHX2, GATA2, ZBTB7B, MNT, GATA5, HOXB4, NKX3-1, SNAI1, NR4A1, SOX6, TCF12, TCF7, ONECUT3, CREB3L1, PKNOX1, CREB3L2, FOXF1, FOXD1, MYBL1, EHF, TBX4, HOXA10, ETV3, SP8, TCF3, SOX21, FOSL2, SNAI2, MYB, GLIS2, MEF2C, HOXA4, FOXD2, KLF11, SMAD5, HMX2, HNF1B, FOXP1, MEIS1, SOX18, NR2C2, GATA3, FOXL2, MYOD1, CRX, ARID5B, TBX15, RARB, POU2F2, CEBPA, RXRG, RUNX2, PPARA, RFX4, MEF2B, PHOX2B, IRF7

Column: mmc5.xls-Table_S4-Unnamed_1
Caption: CRC networks identified by Coltron and CRC mapper are provided in Tables S3 and **S4**  Table S4. All CRC networks identified by CRC mapper
Genes (391): LEF1, NHLH1, ELK3, ELK4, ZNF423, ONECUT1, RFX2, GRHL1, TFAP2A, SOX11, NKX6-1, ATF5, ESRRB, PATZ1, IRF1, TBX15, NANOG, MYC, FOXP1, POU2F1, FOXC1, TEAD2, MGA, TWIST1, ARID5B, ETS2, NR3C1, PRRX2, MITF, STAT6, NEUROD1, STAT5A, NFAT5, PHOX2B, POU2F2, NR2C2, SIX3, PAX9, CUX2, MEOX2, PKNOX1, NR5A1, ZNF691, BMAL1, PPARA, HMX2, SP2, ZFP42, EGR2, KLF1, IRX3, ATF1, HNF4A, TBX21, E2F3, TBX5, CEBPD, VDR, SOX1, ERF, FOXD1, HIC1, PITX1, NR2E1, ELF2, HOXA4, JUNB, SALL2, MYF6, FOXL2, BHLHE41, SOX12, SMAD4, HOXA2, NFE2L1, EGR1, SP8, RUNX2, NR4A1, TFAP4, TCF7, BCL6, BACH1, HOXC8, KLF7, REST, GATA4, PITX2, SIX6, GSC, PRRX1, CDX2, OLIG2, GCM1, FOXK1, TLX2, MAFG, FOXI1, MAFB, SMAD1, HBP1, OTX1, TEAD4, KLF4, NKX6-2, MEF2C, ISL2, HOXA5, MYOG, MEIS1, BHLHE40, FOXA2, OSR1, FOXQ1, THRA, NFIB, MSX2, SPI1, NR4A2, MYBL1, FOXO1, EMX2, SOX13, IRF7, TFAP2B, ETV6, NFE2L2, HMBOX1, SP1, SNAI2, SOX7, NFKB1, FOXJ2, GLIS1, EMX1, FOXC2, IRX5, HMX1, NR2E3, MSC, GMEB2, CREB1, RARA, EOMES, MEIS2, HOXB3, TEAD3, POU3F1, PKNOX2, GLI2, KLF11, FOXO3, EBF1, HOXB4, PHOX2A, MTF1, NFIA, FOXJ1, TEAD1, ETV3, REL, ELF5, ZIC1, TBX19, NR2F6, MAFK, FOXF1, NKX2-2, HOXA13, MNX1, PRDM1, ZBTB7B, SREBF1, MAFA, DBP, DLX2, TCF21, FOSL2, MAX, HOXC11, NR5A2, IRF2, SMAD3, SOX5, ZBTB16, SOX2, FOXD2, EN2, IRF4, GLIS2, NR6A1, HOXC6, TCF7L1, ZIC3, RXRG, RXRA, NFATC4, RUNX3, HLX, HOXA3, HIVEP2, KLF12, PAX6, JDP2, SOX17, HOXA10, SHOX2, CREM, MAF, HNF1B, VAX2, BACH2, ETS1, SOX10, GATA1, MAZ, GATA6, CDX1, NFATC1, HOXD8, RELA, TBX20, MYB, PPARG, TEF, PROP1, CDC5L, OSR2, SOX21, CREB3L2, RUNX1, VSX1, NKX2-3, FOSL1, ZSCAN16, FOXA1, NFKB2, IKZF1, CEBPB, FLI1, POU5F1, TFAP2C, GLIS3, GBX2, FOXP2, TBX4, E2F7, RARG, GATA5, HOXC10, SATB1, PDX1, ZNF219, ZIC4, GFI1, ESRRG, EGR3, MZF1, TBX1, SOX9, POU3F2, MYCN, NR2F1, FOXL1, KLF13, SP3, SPIB, ZNF217, ELF4, FOXF2, SNAI1, PAX5, RFX4, NFIX, TBX18, ZFX, IRF5, HOXC9, NKX2-5, SOX15, NFE2, HES1, HLF, WT1, NKX3-1, RREB1, RARB, PROX1, LHX3, NR1I2, LHX2, ZIC2, NR1H4, MAFF, HNF4G, HOXD9, ZBTB7A, SPDEF, ONECUT3, RFX3, ELF1, SOX6, KLF15, GATA3, EHF, POU3F3, BARX2, JUN, SOX18, NR2F2, KLF5, ESR2, ZNF143, STAT5B, ATF3, ESR1, NFATC2, HOXC4, SREBF2, GATA2, TCF7L2, HNF1A, MEF2A, TCF12, ERG, NFIL3, RFX1, CREB3L1, XBP1, ETV5, FOXD3, TGIF1, E2F2, NFYA, HIF1A, STAT1, MYOD1, STAT4, OTX2, SRF, MECOM, IRF8, TAL1, E2F6, MEF2B, RORA, POU1F1, GFI1B, IKZF2, FOS, ETV4, SOX4, SP4, GLI3, STAT3, HOXA9, FOXG1, YY1, ZEB1, RAX, TBX2, SMAD5, LHX1, EN1, LMX1B, TCF4, ETV1, ISL1, TCF3, PBX1, ZBTB7C, CEBPA, HOXB13, HSF2, TP63, KLF6, KLF3, IRX2, THRB, TFEB, FOXJ3, MSX1, FOXB1, TFCP2L1, MNT, INSM1, MEF2D, ELF3, KLF16, HES5, SOX8
